Source: Rummagene, which extracts columns of genes from supplementary tables. Genes are given as human symbols even where the study used another organism, and not in the table's order.

Genes (206): STAT5B FOXP3 SYK KLHL25 CD274 ARID1B VNN1 PYCARD PRELID1 EBI3 YES1 NCK1 PRKCQ CCR2 CD81 SMARCC1 SDC4 RHOH IL2RA IL18 CD70 TWSG1 EFNB1 NFKBID CYP26B1 TCF7 PLA2G2A SMARCE1 LCK CD300A ZC3H12A HLA-DPA1 SOS1 SMARCA4 CD46 RC3H1 FADD SMARCB1 SMARCD2 IL4R PBRM1 LAG3 IGF2 CR1 LILRB4 CD74 CD47 HLA-DMB NCKAP1L LAPTM5 EFNB3 DUSP22 GPNMB SASH3 NRARP BCL10 BTN2A2 TIPE2 CD6 PDCD1LG2 NOD2 RC3H2 LGALS1 HLA-G DOCK8 JAK3 PNP HAVCR2 SLC7A1 IL15 SOCS1 SOX12 MAD1L1 BATF VAV1 RIPK2 B2M TNFRSF14 PRKAR1A IL1B ZEB1 PDPK1 PPP3CA PTPRC FANCD2 CD5 IL6 FOXJ1 SART1 HLA-DRB3 ARID1A CCL2 ABL1 NCK2 BRD2 HFE RIPK3 HLA-DRB1 CCDC88B LILRB2 CD2 RAC2 PIK3CA TNFRSF9 HLA-DQA2 TREX1 AKT1 PLA2G5 ITCH PHF10 DLG5 SRC JUNB IDO1 AMBRA1 IL12RB1 BRD7 BRD4 HLA-DOB CCR7 HLA-A ABL2 CEBPB MTOR FYN SOCS5 AIF1 VSIG4 RHOA ADAM8 NFKBIZ CTLA4 LILRB1 FOXO3 HLA-DMA DROSHA AP3D1 RASAL3 CD86 CD1D PRKCZ SPN NLRP3 LGALS3 CARD11 IL1A SOD1 JAK2 TNFSF8 ARID2 SOS2 CD27 SHH IL7R IGF1 XBP1 FGL2 IL7 IRF1 SH3RF1 PTPN6 CORO1A LGALS9 TNFSF4 TNFSF13B CD83 SCRIB PTPN2 HLA-DRA HLA-DOA RARA IL10 SOX4 CD4 BRAF SMARCD1 PIK3R6 VCAM1 AGER TNFRSF1B CCL5 SMARCC2 HLA-E TNFSF14 HLX ANXA1 PTPN22 TNFRSF21 BAD ASCL2 DLG1 HLA-DPB1 LAT PTPN11 CLPTM1 LYN IL2RG MAP3K8 IL4I1 TNFSF9 MAPK8IP1 ZBTB7B CD3E IL6ST ZMIZ1 ILDR2
Column: 13100_2025_365_MOESM7_ESM.xlsx-1q22_GBM-GO_0050863_gene

Genes (147): CCDC88B IL4I1 HLA-DRA HLA-DOA VCAM1 STAT5B BCL10 BTN2A2 CD5 CD274 SASH3 PNP PPP3CA CD86 SMARCB1 FOXP3 XBP1 PYCARD NFKBID ARID2 IL6ST PDCD1LG2 RARA SPN NCK2 HLA-DRB3 SLC7A1 IL1B LILRB2 PDPK1 TNFSF9 IL2RG NFKBIZ HLA-A ABL2 HLA-G MAP3K8 ABL1 AMBRA1 AKT1 IL4R PTPRC IGF1 LILRB1 SMARCD1 LILRB4 SMARCD2 SOX12 SOCS1 BRD7 CD74 CCL2 FOXO3 TNFSF13B YES1 B2M HLA-DPB1 NCKAP1L IL6 SMARCE1 VAV1 DOCK8 HLA-DRB1 SMARCC2 SART1 CORO1A BRD2 SMARCC1 MTOR CD6 HLA-E RIPK2 HLX IGF2 IL18 BRD4 EFNB1 CD27 ADAM8 PRKCZ SOX4 PRKCQ FADD HAVCR2 CD81 TNFRSF14 CD70 CD47 RHOH CD4 CD83 JAK2 PBRM1 FYN ARID1B CCR2 PTPN11 CCR7 LYN LGALS9 SRC ZBTB7B NLRP3 NOD2 HLA-DMB IL7 PIK3CA VNN1 ARID1A HLA-DOB LGALS1 KLHL25 NCK1 PHF10 SHH BAD AP3D1 CCL5 AIF1 LCK IL2RA RASAL3 ANXA1 HLA-DQA2 CARD11 CR1 EBI3 CD46 SOCS5 IL7R IL12RB1 HLA-DPA1 IL15 PTPN6 RHOA CD3E PIK3R6 SMARCA4 AGER TNFSF14 EFNB3 ZMIZ1 IL1A HLA-DMA SYK CD1D TNFSF4
Column: 13100_2025_365_MOESM7_ESM.xlsx-1q22_GBM-GO_0050870_gene

Genes (157): CHST2 HLA-A RASAL3 IGF1 ITGB2 PYCARD ABL1 AGER IGF2 BRD7 LILRB4 SMARCC2 AP3D1 LGALS1 VAV1 CCR2 CD4 CCDC88B NCK1 BRD4 HLA-DQA2 NOD2 PIK3R6 HLA-E EFNB1 SYK TNFSF4 ZBTB7B SASH3 SLC7A1 FADD HLA-DPB1 NFKBIZ LILRB1 MTOR CD47 NFKBID SMARCB1 HLA-G SPN HLA-DRB3 HLX LYN CD83 AKT1 AIF1 PTPN6 SRC XBP1 IL18 SMARCA4 HLA-DOA VNN1 NR4A3 CD86 TNF TNFSF14 CARD11 ARID1A ADAM8 CD3E PHF10 NLRP3 SART1 CR1 CD274 SOX4 PTPRC HLA-DPA1 SMARCC1 CD1D PRKCZ MAP3K8 SOX12 HLA-DMB FOXO3 PIK3CA RHOH PTAFR IL15 AMBRA1 SMARCE1 IL12RB1 BAD CD6 CD5 CD27 CORO1A IL1B IL7R SMARCD2 DOCK8 IL1A PDCD1LG2 IL4I1 ALOX5 PBRM1 IL6ST LGALS9 EBI3 ANXA1 ABL2 LILRB2 CCL2 EFNB3 IL2RA TNFSF9 BTN2A2 NCKAP1L NCK2 CCR7 ETS1 ARID2 HLA-DMA PPP3CA PDPK1 PTPN11 SHH SMARCD1 HAVCR2 PNP CD46 HLA-DOB TNFSF13B SOCS1 RIPK2 IL2RG IL7 ARID1B CD81 FYN B2M IL6 KLHL25 CD70 YES1 CD44 SOCS5 CCL5 IL4R BRD2 CD74 BCL10 RARA RHOA LCK JAK2 GCNT1 HLA-DRB1 IRAK1 ZMIZ1 FOXP3 VCAM1 HLA-DRA PRKCQ TNFRSF14 STAT5B
Column: 13100_2025_365_MOESM7_ESM.xlsx-1q22_GBM-GO_1903039_gene

Genes (226): GPR108 IRF7 VAV1 S100A8 S100A9 GBP2 FAM3A NOD1 PTPN11 NCF1 NLRC5 BTK APOE CFH TRIM62 ESR1 HLA-E FGR RIPK2 ZDHHC12 GIGYF2 EREG CASP1 TYROBP CASP8 IRF3 N4BP1 MEFV HAVCR2 DRD2 BECN1 PRKCE XRCC5 LILRA2 LGR4 ALPK1 MAVS CD300LF CD226 TRAF3 ZNRF1 ZCCHC3 ZDHHC5 USP15 ITCH TNF PTPN22 PDPK1 BANF1 PUM1 CARD9 PAK2 NONO LBP CD14 PTPN6 PTPN1 SERPINB9 AURKB PPARG PRKD1 CYBA NOD2 BIRC3 HLA-A CEP63 WDFY1 IKBKE SYK UNC93B1 GBP5 TLR8 LRRC14 TLR5 TNFAIP3 IFIH1 CRK TRAF3IP3 PIK3AP1 HSP90AA1 PAK3 HLA-B IRF1 FYN PLA2G5 TREM2 WNT5A LSM14A HLA-F NFE2L2 ZBP1 KCNJ8 TLR7 HLA-G CCL5 LYN POLR3B VSIG4 TTLL12 SRC PYCARD STAT5B CACTIN TRIM32 DHX33 ANKRD17 IKBKB TLR10 SIN3A IPO5 FCGR2B SLC15A3 PSPC1 PTPRS NLRC4 CD96 HCK NAGK COLEC12 NMI IRAK4 TLR4 PRKDC PLSCR1 PUM2 TIFA SIRT2 DDX60 ERAP1 RSAD2 AP1G1 TREX1 SERPING1 ATAT1 TLR3 CREBBP OAS1 LTF PTPN2 CASP6 NLRP1 CEACAM1 PARP14 TMEM126A NINJ1 TLR1 FPR2 TRIM6 SLAMF8 TRIM21 MATR3 SEC14L1 RNF135 TYRO3 TLR6 ADAM8 USP27X PARP1 SARM1 APPL1 NAIP IRAK3 CLEC4E PLCG2 SCIMP CD300A POLR3G FCN1 IRAK1 ARRB2 TLR2 FADD DAB2IP CD274 PVR LILRB1 AIM2 DDX3X COLEC11 CR1 RBM14 CTSS STAT2 SFPQ SLC15A2 NLRP3 RBM47 AKT1 OASL NR1H2 SLC15A4 LRP8 CLEC7A TRIM5 SQSTM1 MNDA MAPKAPK3 POLR3D EP300 LGALS9 IFI16 FLOT1 NEK7 DHX9 NFKBIA UBQLN1 LY96 LYPLAL1 ISG15 SPI1 SLAMF6 USP38 NR1H3 PIK3R6 PARP9 USP18 LAG3 BCL10 MICA MED1 MARK4 NFKBIZ CD1D DHX58 IFI35 CLPB
Column: 13100_2025_365_MOESM7_ESM.xlsx-1q22_GBM-GO_0045088_gene

Genes (193): IL15 HLA-DMB PIK3CA BTN2A2 CD1D CCL5 ADAM8 PRKDC CD70 CR1 IL18 PTPN6 NCK1 TREM2 CCDC88B HLX HLA-DPA1 EPHB2 SLC7A1 CCR7 NCK2 RASAL3 AP3D1 ARID1B HLA-A TLR4 NFKBIZ CD46 IL15RA SHH TLR6 AMBRA1 IL4R HAVCR2 CDKN1A PPP3CA VCAM1 BCL10 MSH2 SMARCC2 VNN1 SOX4 SMARCD1 YES1 AGER CD83 ARID1A RIPK2 SMARCE1 PMS2 TTBK1 SOCS5 CD2 IL12RB1 HLA-DQA2 ABL1 WNT5A SOX12 TNFSF14 HAMP IL4I1 CD86 BRD7 SPI1 IL10 NR4A3 HLA-DOB MPL LGALS1 SMARCB1 HLA-DPB1 CCR2 TNFSF9 CD274 VAV1 ZMIZ1 EFNB1 STAT6 HLA-DRB1 IGF1 SMARCC1 NFATC2 TNFSF13B ARID2 B2M MTOR PYCARD GPR183 PDCD1LG2 TNFSF4 TP53BP1 SYK SMARCA4 BRD2 STAT5B PNP CEBPA CD74 AIF1 FOXP3 RHOH IL2RA ZNF335 HLA-DRB3 FYN FOXO3 PHF10 FCGR3A CTSC CD38 SART1 DOCK8 NLRP3 IL7R IL6ST HLA-DOA SH3KBP1 ZBTB7B CD27 IL6 CCL3 IL1B LYN CD47 AKT1 KLHL25 FADD HLA-G CARD11 CD3E NCKAP1L SOCS1 BTK SPN EFNB3 IL7 IL33 CD81 PTPRC SMARCD2 TYROBP ABL2 PAXIP1 CLEC7A HLA-DMA CORO1A IL2RG BST1 LCK MAP3K8 LILRB2 LGALS9 GAS6 LILRB4 IL1A PDPK1 INPP5D RARA HLA-DRA NFKBID EBI3 RHOA ANXA1 PBRM1 BRD4 CD4 LILRB1 BAD CHRNB2 XBP1 TNFRSF14 CCL2 PIK3R6 PTPN11 SASH3 PRKCQ MIF IGF2 PRKCZ TNF HLA-E ATAD5 JAK2 CD6 CD226 SRC RIF1 LBP CLCF1 TSLP TNFSF13 CD5 NOD2
Column: 13100_2025_365_MOESM7_ESM.xlsx-1q22_GBM-GO_0002696_gene

Genes (342): DCC KRAS NF1 GIT1 NLGN4Y SNAPIN EDN1 AKAP7 DNM1 RIMS4 HMGCR ARRB2 P2RY1 PTN HTR2A LRRTM1 SYT7 MAP1A TYROBP TBC1D24 SYT12 BTBD9 PTPRA PPFIA2 HDAC6 SSH1 EGR2 APBA1 CAMK2B GRM4 PTPRS PLCL2 EPHB1 FBXO2 DLGAP1 CRH LZTS1 LRP8 NEURL1 CLSTN1 GRIN1 PRKCB NPTN SLC8A2 SIPA1L1 GPR158 GRM3 BAIAP3 FABP5 WNT7A NRG3 NSMF YTHDF1 CACNG2 SYP ABHD6 VAMP2 ACE NLGN1 CHRNB2 BCHE MAPT RELN SV2B EFNB3 UNC13A TACR1 RASGRF1 DTNBP1 CSPG5 BCR CHRDL1 RGS4 VGF FBXO45 MAPK8IP2 DLGAP3 CA7 KMO LRFN2 FAM107A CALB2 LRRK2 CNTN4 PTK2B CBLN1 PAFAH1B1 CASK TSHZ3 GRIN2B CACNG7 CHRM1 ERC1 CAMK2A SLC4A10 CLSTN3 AKAP5 GRIA4 INA PRNP GRIK2 DGKZ PRKAR1B CELF4 SYNGR1 CDKL5 PRKCG PLCB1 TACR2 NRXN1 ITGB1 SYT4 HOMER1 PRKCZ DRD5 NLGN2 PPP3CB NTNG1 CCL2 ASIC1 PREPL GRM8 LRRC4C MCTP1 TRIO CACNG4 CACNA1A DLGAP2 SLC6A1 MPP2 PFN2 BDNF BEGAIN PFN1 ARC ACHE GABBR1 KAT2A KCNJ10 GRIN2D PXK NCDN ADRB2 SHANK1 HRH1 KIF5B OXTR PCDH8 BRSK1 CACNA1B VPS35 ARF1 ABL1 GRIA3 AGER CACNB4 RGS14 NSG1 RAB3GAP1 HIP1 SYBU PRKAR2B CPLX1 ITPR3 NGDN MAP1B RTN4 SHANK3 RASGRF2 ADORA1 CDK5 NALCN SORCS3 UBE3A YWHAH GRID2 CLSTN2 EPHA4 CNR1 NETO1 STXBP5 FXR1 DBN1 PNKD SHISA8 ADGRB1 SYN3 CRHR2 VPS18 ATAD1 CA2 JPH3 CX3CL1 FRRS1L PSEN1 DLGAP4 STX1B CLN3 MAPK1 ERC2 SHISA9 KCTD13 DKK1 GRM5 ADCY1 GRIK1 PPP3CA CYP46A1 ABR GRIN3B SHANK2 ATP2A2 EIF4E CDH2 SNAP25 SLC38A1 PRKCE SLC12A2 SLC24A1 PPP3R1 LRRTM2 SYNGAP1 ATF4 RAPGEF2 GRIA2 CPLX3 SV2C DYSF CBLN2 PACSIN2 F2R CACNG3 SYN1 SLC6A9 SNX14 CYFIP1 RAP1B ADORA3 HAP1 DISC1 EPHA7 CACNG8 LRRC4 DGKI TNR IQSEC2 KCNQ3 STXBP1 TMEM25 SYNE1 JPH4 PCDH17 GRIN3A KCNB1 CUX2 PPP1R9A SQSTM1 BGLAP GRM7 NLGN3 GRIA1 NOG SYT1 NEFL WNT5A FBXL20 PPFIA3 ADRA2A RAB3A NEFH GRM2 PRRT2 MECP2 GRID1 KIT EPHB2 MAPK9 RIMS3 CHRNA7 RAP1A EIF2AK4 ADRA1A PRRT1 IL1B TMEM108 MME CACNA2D2 TPRG1L CALB1 PLK2 SHISA7 GRM1 SLC4A8 STAU2 DLG4 PRKACA APBA2 NPY5R UCN PLCG1 GNAI2 YWHAG STX4 LILRB2 SYT11 ITPKA SNCG PHF24 CPLX2 RNF19A USP46 SLC1A1 NGFR CPEB3 DVL1 PLAT GRIK5 STX1A S100B GFAP MEF2C FXR2 TUBB2B ARHGAP44 GRIN2A PTEN RPS6KB1 GSK3B MCTP2 NEUROD2 SNCA CAMKV SLC8A3 MYOF DRD1 APP ZDHHC12 DMPK PAIP2 NLGN4X CD38 DGKE
Column: 13100_2025_365_MOESM7_ESM.xlsx-1q22_Control-GO_0099177_gene

Genes (341): EPHB2 CACNA1B CD38 CPEB3 CLSTN1 MAPK9 DLGAP1 MCTP1 CHRM1 APBA1 PLCB1 CAMK2B UBE3A SIPA1L1 VPS35 PAFAH1B1 SLC12A2 STX1A CLSTN2 ARC SLC6A9 GRIK2 TACR2 CBLN1 PTN ITGB1 CHRNB2 KCTD13 CACNB4 SLC38A1 HAP1 VAMP2 BGLAP SYT1 NPTN NCDN MYOF SLC8A2 RPS6KB1 SLC1A1 KCNQ3 ERC2 PACSIN2 KAT2A GRIN2A TBC1D24 HDAC6 SLC6A1 GRIA1 ARRB2 ASIC1 DLGAP4 MCTP2 NEURL1 PTPRA MAPK1 SHANK1 HOMER1 PLAT RAB3A PLCG1 KIF5B SV2B ACE RASGRF1 GRIA3 GRM5 OXTR SV2C DLGAP3 SYT11 SLC4A10 SORCS3 ATP2A2 PRKAR2B NEUROD2 ADRA1A CHRDL1 VGF PNKD TYROBP CNR1 PRKCG WNT7A CRH SHISA7 RAPGEF2 MEF2C CPLX2 FBXL20 GRM3 SLC24A1 SLC8A3 PRKCE PRKCZ ADRB2 GRIK1 BAIAP3 ITPKA CSPG5 DCC CASK TNR SNAP25 LRRTM1 BCR FXR1 RIMS3 DTNBP1 DLGAP2 SNCG SHISA9 CX3CL1 UNC13A GRIA2 SNCA CDK5 GRIN3A SQSTM1 GIT1 RELN GRID1 SLC4A8 ERC1 DVL1 JPH4 F2R GNAI2 STX4 KMO STXBP1 GABBR1 DGKI SNAPIN PHF24 FRRS1L BDNF CDH2 AKAP5 PTEN LRRK2 LRRC4C TMEM25 TRIO PLK2 HRH1 KCNJ10 NRXN1 UCN RASGRF2 MAPK8IP2 CA2 BCHE NLGN4X NOG PCDH8 ARHGAP44 BEGAIN GPR158 CUX2 NSMF RIMS4 CAMK2A STAU2 DGKE ADCY1 DMPK CACNA2D2 LZTS1 PREPL CA7 GRID2 ABL1 PLCL2 AKAP7 SNX14 NGFR CACNG2 JPH3 CYP46A1 EPHB1 GRIA4 PXK CDKL5 CNTN4 EIF4E GSK3B PPFIA2 NRG3 HIP1 PRRT2 LRFN2 ABHD6 GRM7 LRRTM2 MME RGS4 KIT ACHE ADRA2A FXR2 TMEM108 DKK1 APP PPP3CB DNM1 PRKAR1B PPP1R9A NLGN4Y RAP1A NPY5R TACR1 PTPRS CLN3 STXBP5 CACNG4 PTK2B DGKZ ARF1 ADORA1 ATAD1 SYN1 CELF4 SYN3 NGDN TUBB2B PAIP2 RAP1B VPS18 FBXO2 PRNP CALB1 MPP2 NLGN2 EPHA7 CALB2 GRM2 NTNG1 ITPR3 SHANK3 GRIN3B PPP3CA FBXO45 APBA2 LRP8 PRKACA GFAP NEFH ZDHHC12 CLSTN3 IL1B GRIN2D STX1B IQSEC2 WNT5A CYFIP1 EGR2 PRRT1 MECP2 MAP1A ADORA3 ABR SHISA8 GRIN2B CACNG7 EDN1 CHRNA7 GRM8 AGER EFNB3 NALCN BTBD9 CBLN2 LRRC4 CPLX1 PCDH17 NETO1 CACNG8 NLGN3 NF1 TSHZ3 RNF19A DISC1 DYSF SYNGAP1 SSH1 ADGRB1 INA CRHR2 BRSK1 PPP3R1 YWHAH PPFIA3 S100B RAB3GAP1 DRD5 DLG4 FAM107A GRM4 MAP1B EPHA4 RGS14 RTN4 PSEN1 SYT12 NLGN1 CACNG3 KCNB1 CACNA1A SYNE1 NEFL YTHDF1 TPRG1L GRIN1 HTR2A SYT7 P2RY1 SHANK2 PRKCB SYBU CAMKV DBN1 PFN1 MAPT HMGCR GRM1 SYT4 CCL2 SYNGR1 KRAS ATF4 CPLX3 GRIK5 YWHAG LILRB2 DRD1 NSG1 USP46 EIF2AK4 SYP PFN2
Column: 13100_2025_365_MOESM7_ESM.xlsx-1q22_Control-GO_0050804_gene

Genes (341): GABRA4 WNT7B ADGRL1 GABRE NFIA CHD4 CDH2 DBNL RHOB PCDHB14 PFN1 TPBG EPHA4 PTPRF ABI2 SNAP25 ACHE PTPRT SHISA7 NEUROD2 SEZ6L ROBO2 FRRS1L PAK3 SEMA4D GRIA1 RAC3 SLITRK3 MAP1B SNCG IL10RA GLRB FLRT3 CBLN2 EPHB2 EPHB3 MAPT VPS35 GRID1 SPOCK2 PPFIBP1 DKK1 CDK5 SHANK2 ABHD17B C5AR1 WASF3 LRRN3 PCLO LRFN3 ITPKA CACNB2 ERBB2 PCDH17 NRCAM CNKSR2 COL4A5 CTNNA2 DOCK10 CNTN5 ASIC2 WNT5A SLITRK5 CLSTN1 ADD2 CACNA2D2 WASF1 NPTX1 RHOA RAP1B KY NOS1AP AFG3L2 LAMB2 FRMPD4 SLIT1 STAU2 MECP2 NTNG1 CACNB3 TUBA1A PRRT1 DRP2 SNCA UBE3A KIRREL3 GRID2 EFNA5 LGI2 SHANK3 CACNB1 SYNDIG1 INA LRFN4 ICAM5 SLITRK4 PCDH8 GABRG2 CDH8 FNTA DISC1 EGLN1 PDZRN3 SPTB DHX36 SETD5 DNAJA3 AMIGO1 ABL1 ZDHHC12 PPFIA4 SYBU SPTBN2 RER1 LRRK2 C1QL3 ABI3 SEMA3F NEDD9 LZTS3 REST LRRN1 WNT7A CTNND2 PTEN NF1 PPFIA2 PCDHB10 GABRB2 RAP2A CDH9 GABRA2 C1QL2 SYNGAP1 CHRNB1 RAB29 SLC1A1 ACTN1 PTPRS WASL KIF1A CTTN CBLN1 TREM2 NPTN PFN2 DSCAM MYOT CNTN6 BSN NRG3 ARHGEF9 SEZ6 FLNA SHANK1 HAPLN4 ZC4H2 CLSTN3 CHRDL1 BDNF ADGRB3 DCTN1 NEGR1 DLGAP3 GPR158 CTBP2 PSEN1 LRRTM1 CHRNB2 C1QC GRIPAP1 CAMK1 CNTN4 PTPN13 GABRG3 LRFN5 PPFIA3 ADGRB1 CAPRIN1 CPNE6 SYN1 IGSF21 NEDD4 SPTBN4 SDK1 NLGN2 CUX2 CBLN4 CACNB4 GABRA1 OXTR DLG4 SLC8A3 GABRA5 LRRC4C YWHAZ TNC NEURL1 LZTS1 LRTM2 NLGN3 SRGAP2C APP C1QB SNCB NLGN1 EFNB3 GABRA3 LRFN1 STK38 ZDHHC15 HOMER1 CAST ITGB3 CD2AP PLXNA4 CHRNA7 TANC2 ERBB4 CX3CL1 TIAM1 GPM6A TUBB PLXNB1 NLGN4Y LRFN2 SEMA4A DTNBP1 ITGB1 LILRB2 ZNF365 PGRMC1 PLXNB2 ADGRL3 GAP43 FLRT2 FBXO45 CRKL PALM CYFIP1 ARC RYK LRP8 SIPA1L1 ITGA3 LINGO2 ROCK1 PRNP CLSTN2 CNTNAP1 ERC2 SLITRK1 FZD1 AMIGO2 PTPRO ARF1 PIN1 SNAPIN GRM5 F2R L1CAM SPG11 RELN POTEJ TNR SEZ6L2 PAFAH1B1 FGF13 EPHB1 GABRB3 HDAC6 C3 ZNF804A TANC1 CLN3 PTK2B ARHGAP44 KCNJ8 PPFIA1 PCDHGC4 PLXNC1 SLC25A46 RAB39B NEFL PCDHB3 HIP1R P2RX2 CACNA1S CDH10 SYNPO PCDHGC5 MEF2C DBN1 ARHGEF15 ERC1 LRRC4B MYCBP2 ADAM10 CDK5R1 EFNA1 SLC8A2 LAMA5 CDKL5 GPHN LRRTM2 CACNG2 SLC6A1 DRD1 ELFN1 ARMCX5-GPRASP2 MDGA1 SSH1 DIP2A LRRC4 ITGAM LHFPL4 NEFH TMEM108 NLGN4X UNC13A FZD5 COL4A1 RAB3A EPHA7 DMPK CNTN2 NRXN1 CAP2 TLR2 DVL1 CAMKV ABHD17C GRIN2B NGEF CFL1 WASF2 PPFIBP2 NRXN2 C1QA LRRTM3 CAMK2B
Column: 13100_2025_365_MOESM7_ESM.xlsx-1q22_Control-GO_0050808_gene

Genes (306): NCS1 VLDLR STMN2 ITPKA DPYSL3 EPHB2 RTN4 MAG VIM PSEN1 CRKL TUBB2B PLXNA3 GOLGA4 BDNF TIAM1 MACF1 ZNF804A PTEN SEMA6A STK25 TMEM106B SERPINF1 ARHGAP35 NTNG1 PMP22 GAK RAPGEF1 CNR1 TBR1 LZTS1 NEFL PLXNA4 STAU2 PLXNA1 DDX56 MAP3K13 CX3CL1 RAP1A SLITRK1 RAB21 ZFYVE27 MEGF8 MCF2 CAMK1D NDEL1 ALK MAP1B TRIM46 ZNF365 RGMA PTPRF CAMK2B FBXO7 SYNE1 NR2F1 SHOC2 SEMA4C MARK1 GSK3B WNT7A L1CAM PTPRO KIAA0319 ATP8A2 PAK2 SIPA1L1 LIMK1 FLNA ADGRB3 NLGN1 LYN SCN1B TBC1D24 RUFY3 DSCAM DBN1 CDK5R1 MAPT ITGA3 GSK3A NDNF SNAPIN RNF6 IFRD1 ATOH7 APBB1 ARMCX5-GPRASP2 MAP2K2 KIF13B INPP5F SEMA4F DAB2 THOC2 CYFIP1 KANK1 SEMA5B DKK1 ABL1 TOX P3H1 PAK1 MAP2K1 OBSL1 CD38 TRPC5 DENND5A PACSIN1 CDC50A CAMSAP2 LRP8 CIB1 DISC1 MBOAT1 CFL1 PAFAH1B1 RTN4RL1 FGFR1 CDKL5 GDI1 KATNB1 ROBO2 LRRK2 CUX2 SEMA7A TRAK1 MYCBP2 PRKCI TRIM67 ARHGAP4 HECW1 RAB29 KNDC1 UBE3A SEMA3B FKBP1B SHTN1 SARM1 EPHA7 TWF2 ARHGAP44 EPHA3 NPTN DTNBP1 EPHB3 CDH4 CHN1 IST1 NCKIPSD PTK6 DAB1 SYNGAP1 FAT3 NFE2L2 BCL11A SPP1 PPFIA2 RTN4R CFLAR SCARB2 ENC1 YTHDF1 ARSB SNAP25 CHRNB2 TENM3 CDKL3 GRN SCARF1 SLIT2 KIF1A CSMD3 BMPR2 KAT2B INPP5J LZTS3 KEL POU3F2 PTPRS FES LRIG2 RAPGEF2 LRRC4C SHANK3 MARK2 RIT2 B2M EZH2 RTN4IP1 SEMA3F DDR1 NEGR1 PLXNB2 FZD4 CCDC88A SEMA4D NDRG4 LPAR1 BRSK1 GRID2 EFNB3 ROBO3 EIF4G2 WNT3 RAP2A TBX6 PLXNA2 SF3A2 FBXW8 NOVA2 CUL7 DIP2B DCC CDK5 SMURF1 ITGA6 CAMK1 PRRX1 FZD1 LTK NGEF RHOA NEDD4 PREX1 ELAVL4 LRRC7 ABI2 SEMA6B MAP2 CAPRIN1 RET DVL1 S100A9 PLXNB3 MAP6 PUM2 EFNA1 RELN MDK PLXNB1 FUT9 MDM2 EFNA5 RYK AP2A1 PPP3CA GFAP AMIGO1 BRSK2 HDAC2 SEMA4B TANC2 STX1B EPHA4 SERPINI1 ISLR2 RTN4RL2 NRCAM ADCY6 XK STK24 YWHAH CTNNA2 HDAC6 NEO1 KLK6 ARC SLIT1 ZNF296 EHD1 PARP6 TNR KDM1A GPC2 PTK2B CDH2 SEMA4A SETX WNT5A THY1 PLXNC1 BAG5 PAK3 RTCA ZDHHC15 CAMK2G CNTN1 SEMA4G FGF13 CERS2 SNX3 MAGI2 FSTL4 ABI3 NEDD4L PTN SEZ6 EFNB2 SEMA3C DHX36 CRMP1 STYXL1 NSMF PPP2R5B TIAM2 IL15RA
Column: 13100_2025_365_MOESM7_ESM.xlsx-1q22_Control-GO_0010975_gene

Genes (170): SNAP91 PRRT2 ITSN2 CADPS SLC2A4 SH3GL2 RAB3A GAK TPRG1L PPFIA2 SYT12 ATP6V1A BRSK2 SNAP47 ATP6V1G1 SLC17A6 ATP6V1F RPH3A ATP6V1C1 PREPL ROCK1 AAK1 LPAR1 SH3GL1 AP3B2 BLOC1S6 CLCN3 SNCB STX1A EPS15 GRIPAP1 AP2A2 SYT1 CPLX2 ATP6V1D SYT11 VPS35 NLGN4Y NAPA RAP1B HPCA STX11 PLD1 PPP3R1 GRIK5 AP3M2 VAMP2 ATP2A2 ATP6V1H TOR1A SV2A PPFIA3 TBC1D24 DOC2A UNC13A PFN2 ATP6V1G2 ERC2 LRRK2 CTBP1 SNAPIN CADPS2 CPLX3 VPS18 PPP3CC AMPH ATP6AP1 SYN1 STON1 PACSIN1 STX2 DTNBP1 ARC EFNB2 RAB3B DGKQ SNCG NSG1 WNT7A SYNDIG1 SCRN1 PICALM CASK STXBP1 STX1B CACNB4 PPP3CB SV2C AP3D1 AP3S2 SYT7 CALY SNAP25 VAC14 GRIP2 AP2B1 SNAP23 P2RY1 DNM1 SYT5 RAP1A SYNE1 STON2 SYNJ1 ATP6V0A1 SYT4 SLC4A8 AP2S1 NLGN2 FBXO45 CPLX1 SV2B DNM2 SCRIB SYN2 NAPB ATP6AP2 CYFIP1 DRD4 SYN3 NLGN3 PRKAR1B AP2A1 CDK5 DNAJC5 SLC17A7 CDK5R1 CLSTN1 RIMS3 AP2M1 CTBP2 ATP6V1E1 P2RX7 PCDH17 RAB27B BRSK1 SLC32A1 DNAJC6 RIMS4 DVL1 PCLO SYP STXBP5 ATP6V0D1 PRKCG PSEN1 GIT1 HIP1 BIN1 NLGN4X ATAD1 RAB3GAP1 SNX9 PLD2 BSN PRKCB CDH2 FBXL20 ITGB3 BTBD9 ATP6V1B2 GSG1L CSPG5 SNPH SNCA PTEN PIP5K1C NLGN1 AP3S1 DOC2B
Column: 13100_2025_365_MOESM7_ESM.xlsx-1q22_Control-GO_0099003_gene

Genes (218): SART1 CIB1 HLA-DRA ITGA5 SOX13 NID1 SAA1 PYCARD RARA CD47 EMILIN1 ITGAV P4HB CD36 SASH3 LAMC1 RREB1 IL2RG ITGA6 ACTL6B HLA-DPA1 TGM2 PRKCE CITED2 RELL2 CDC42 IL10 HLA-DQA1 RASAL3 CD276 IL1A DPP4 HLA-A LIMS2 FLOT1 ALOX5 SMARCE1 RHOH LAMB1 SOCS1 DOCK8 NLRP3 NEDD9 ITGA4 HLA-DQA2 SYK STX3 COL26A1 PNP EGFLAM NR4A3 VEGFA IL2RA AP3B1 SPOCK2 CAV1 LILRB2 CCL5 BMP7 CASS4 FSTL3 RUNX1 EFEMP2 EFNB2 PTAFR ITGA3 NFKBIZ ZBTB1 CALR PDCD1LG2 CD46 LCK EFNB3 TNFSF13B NKAP ICOSLG LIMS1 PODXL PDPN BCL10 FLNA SMARCC2 CXCL13 RUNX3 SOX4 EPB41L5 FERMT2 TFRC SMARCA4 IGF1 RHOA HLA-DMB KLHL25 IL7R ANXA1 KLRC4-KLRK1 LDB1 SRC IL7 CBFB TGFBR2 LILRB4 SMARCD1 HLA-E HAVCR2 CD3E IL4I1 LILRB1 ECM2 ADAM9 S100A10 B2M SMARCB1 ARID2 DISC1 ANGPT1 MAP3K8 MMRN1 AIF1 ABI3BP EPB41L4B ARPC2 COL8A1 DAB2 CD86 TGFB2 SOX12 CSPG5 MYO10 CD1D HLA-DRB1 IL6 SHH GCNT1 TNFSF4 ADAM8 HLA-DPB1 CCR2 HLA-DMA NFKBID VCAM1 BTN2A2 NRP1 CYLD LAMB2 CD274 NCKAP1L CHST2 CD44 TMEM102 ILK MTOR ITGA2 FERMT1 CSF1 TNFRSF14 UTRN IL4R ARID1A SOX2 RRAS PLAUR CORO1A LGALS1 ZBTB7B CD70 HLA-DRB4 XBP1 ACTB HLA-DOA VAV1 CD4 IL6ST CD55 NPNT IL1B TNFSF14 IL12RB1 ITGB2 HLX HSD17B12 IL18 SDC4 FN1 HLA-DRB5 CARD11 MAGI1 ITGB3 VNN1 NOD2 EMILIN2 PRKCZ PIEZO1 F11R TFE3 RAC3 IL15 LIF CR1 STAT5B LYN JAK2 PTPN6 APBB1IP PTPRC CD74 ARHGEF7 CCL2 RSU1 IBSP SHB FADD TPM1 LAMA2 MYADM PTPRU STX4 DUSP26
Column: 13100_2025_365_MOESM7_ESM.xlsx-2q12_1_GBM-GO_0045785_gene

Genes (212): CD86 LILRB1 RHOH LEPR LCK SOCS1 CD74 CMTM7 EZH2 STAT6 IL18 VAV1 RARA B2M MAFB HLA-B CEBPB MTOR INPP5D BATF3 TREM2 SMARCD1 KLF6 RABL3 SOCS3 ARID2 PTPN22 CR1 SHH PNP HDAC4 CD4 MT1G DLL4 AXL ITGB1 TGFB1 CYLD ANXA1 VCAM1 HLX ATP7A CSF1 TNFSF8 ITK RUNX1 FCGR2B IL7R IL6 FASN MEN1 TMEM98 TRPM2 IL10 MYH9 PHF14 KAT2A ZC3H12A STAT5B IL7 CSF1R FOSL2 TNFSF13B HLA-DRA PTPN2 IL2RG MR1 FADD IL1A FZD5 HHEX ADGRG3 KAT7 PLCG2 MMP14 DTX1 SYK CTNNBIP1 ZBTB7A GPR183 IL15 CD3E ACTB IL11 SART1 SOX13 RUNX2 SASH3 HMGB3 IL4I1 SPI1 RHOA IKZF1 HDAC5 PTGER4 JUNB ARID1A CLCF1 VEGFA TNFSF4 FGL2 SMARCC2 PIK3R1 JAK3 NLRP3 PATZ1 NCKAP1L FES SMARCE1 IKZF3 PIK3CD TMEM176B ATG5 VNN1 ITGA4 FZD8 NFKBID FOS CCR2 MSH2 IRF8 NKAP BAK1 LGALS1 KDELR1 LILRB4 TGFBR2 UBD CTSL NCAPH2 FCER1G SMARCB1 FZD7 ADAM8 PBX1 IL12RB1 HOXA7 IL31RA ZEB1 ZBTB7B PTPRC AP3B1 SMARCA4 ZFP36L2 CD2 IL6R CAMK4 BATF2 IL15RA PIK3R3 ZFP36L1 CHD7 KLHL25 CD1D LILRB2 BTK STAT3 RUNX3 CARD11 SOX12 TOP2B ITFG2 PRDM1 ACTL6B BTN2A2 SHB IRF1 YY1 ZBTB1 NFAM1 ST3GAL1 TPD52 KMT2A PRKCZ FANCD2 SOX4 MERTK RIPK3 CTSK XBP1 DOCK2 RELB IL4R IL2RA BLNK LYL1 PTPN6 SRF IL1B BCL3 CD46 TCIRG1 SLAMF8 NFKBIZ DROSHA HLA-DOA CBFB PKNOX1 F2RL1 LMBR1L IFI16 PLCL2 PPP2R3C LYN NFIL3 MED1 GAS6 LTBR HLA-DRB1 DLL1 GPS2 BATF
Column: 13100_2025_365_MOESM7_ESM.xlsx-2q12_1_GBM-GO_1903131_gene

Genes (209): TRIM27 CLU C5AR1 HEG1 HLA-DPA1 HK1 MAPK13 RNF135 SCIMP GAPDH CD4 CD274 IL1RAP NFAM1 CLEC5A NOD1 CCR2 STAT5B NLRC4 AFAP1L2 FCGR2B TLR1 CD55 FCER1G SRC IL10 TRPV4 HPSE LAPTM5 STAT1 DHX33 CSF1R TLR6 NLRP3 TNFSF4 IL17RC IL15 TREM2 CD200 IKBKE STAT3 IL4R RIOK3 HILPDA BTK ITK TLR2 CYBB PIK3CG C3AR1 ARHGEF2 AGPAT2 C1QTNF4 JAK2 FCGR2C CD58 CD46 FZD5 RFTN1 ZBTB7B IL6R RARA PTPN22 HLA-F IRF1 IL1B BCL10 IRF5 MAPKAPK2 IDO1 BTN3A2 TLR5 EIF2AK3 LY96 POLR3B THBS1 PLCB1 SPHK1 CYBA PTGS2 LILRA5 B2M CD2 HLA-DPB1 FERMT1 CD74 MIF CD36 CD14 SYK XBP1 HAVCR2 P2RX7 HLA-A IL6 PIK3R1 PTAFR IL17D CARD8 CD3E RBM47 IFI16 CCL3 BCL3 CHUK TNFRSF8 TRAF3IP3 RUNX1 FLOT1 LUM KAT2A NOD2 LBP IL16 PLA2R1 CASP8 F3 TLR7 EPHB2 EREG ARNT GSDMD PLCG2 IRF8 FCN1 S100A13 HSPB1 RAD21 IL7 HLA-E PYCARD HMOX1 CLEC7A ARRDC4 MYD88 TGFB1 TMEM106A ADAM8 SCAMP5 RIPK1 TSC22D1 PTGER4 PRKCZ DHX9 LILRB1 ADORA2B CD276 TANK TLR8 IL18 NFATC4 HIF1A CYP1B1 IL1R1 CD226 PTPRC BATF UAP1 IL12RB1 MAPK14 FADD IRAK3 NR4A3 PIK3CD CARD9 SETD4 OSM POSTN CEBPB ATP6AP2 AKAP12 LACC1 ANXA1 SCRIB CD86 TMED10 SASH3 TNFRSF14 CD84 SERPINE1 SLC11A1 TYROBP FCGR2A UNC93B1 FCGR3A LILRB2 IL6ST CARD11 NAIP CD34 TRIM16 KLRC4-KLRK1 IL1A MAPK11 F2RL1 MCOLN2 SAA1 HSPA1B CHI3L1 TBK1 ZCCHC3 PNP AIF1 TICAM1 C3 GPSM3 ARID5A GBP5 CASP1
Column: 13100_2025_365_MOESM7_ESM.xlsx-2q12_1_GBM-GO_0001819_gene

Genes (186): IL6R IL6 KDELR1 MTOR FANCD2 HLA-DRB1 ARID2 DTX1 MERTK SMARCB1 IL2RA CD1D DLL1 RELB IL1A ARID1A LGALS1 LCK XBP1 CD86 PTPN2 TGFBR2 ST3GAL1 LILRB2 CMTM7 RUNX3 FADD FZD7 AXL NKAP IL18 AP3B1 IL15RA HLX DLL4 IRF8 PTPN22 LILRB4 CLCF1 B2M PIK3R3 CR1 PLCG2 TGFB1 PKNOX1 YY1 PRDM1 ZFP36L2 HMGB3 MSH2 TOP2B IL12RB1 ATP7A PATZ1 EZH2 HDAC4 CYLD FOSL2 RUNX2 FZD8 SOX4 KAT7 CCR2 KMT2A SLAMF8 PHF14 STAT6 ATG5 NCKAP1L KLHL25 ITGB1 HDAC5 PTPN6 NFKBIZ PPP2R3C IL2RG ZFP36L1 BATF CBFB RIPK3 BCL3 JUNB GPR183 IL10 TCIRG1 IL11 IL15 PIK3R1 CD74 SHH SOCS1 DROSHA IL7 FCER1G SOX13 NFKBID CAMK4 RARA CARD11 BAK1 BLNK VCAM1 TNFSF8 ANXA1 SOX12 SRF NFAM1 PLCL2 MR1 ZC3H12A SMARCE1 IKZF3 CD2 IL4I1 ITGA4 SMARCA4 ACTB TMEM98 CD4 IKZF1 TPD52 NFIL3 RUNX1 ZBTB7B KLF6 BTK PTGER4 CHD7 NLRP3 KAT2A SHB ZBTB7A STAT5B PTPRC VAV1 STAT3 CTSL HLA-DRA RABL3 ACTL6B SOCS3 GPS2 BTN2A2 JAK3 RHOH SYK ADGRG3 PRKCZ SART1 LYL1 NCAPH2 ZBTB1 RHOA IL7R MAFB FGL2 PNP FCGR2B LMBR1L SPI1 PBX1 MEN1 VNN1 LEPR ZEB1 SMARCC2 ITK ADAM8 IL4R HLA-DOA DOCK2 TNFSF13B ITFG2 PIK3CD SASH3 CD3E FZD5 SMARCD1 IRF1 CD46 INPP5D TNFSF4 IL1B MMP14 GAS6 HHEX
Column: 13100_2025_365_MOESM7_ESM.xlsx-2q12_1_GBM-GO_0030098_gene

Genes (121): ADGRE2 LDLR STX4 ITGB2 FCER1G STXBP2 HAMP CCL3 S100A13 CCL5 CNR1 FN1 TTBK1 IL6 FCER1A UBD LTBR CD200 CTSC PTPRC NDRG1 DOCK2 BATF2 LILRB4 ADAM9 GATA2 CD74 TYROBP CCR2 FCGR2B ADORA2B MIF CSF1 SBNO2 TICAM1 BATF3 FES LYN PLSCR1 IL4R CXCL6 ANXA1 CD300LF LCP2 MILR1 PLCG2 ZC3H12A PIK3CG DNASE1 AIF1 CXCR2 FCGR3A CD84 PLA2G2A SNAP23 HAVCR2 NMI TGFBR2 CLU TLR1 LRFN5 CD93 RELB DYSF CD300A TREM2 STXBP1 BTK JAK2 VAMP7 CAMK4 CST7 VSIG4 MAPT IL10 KMT2E SYK IFNGR2 SCNN1B RAC2 C5AR1 SPI1 LAT2 CXCL8 MT1G GRN KCNJ8 IL31RA CD226 PIK3CD PTAFR CD33 PYCARD F2RL1 IL15 TMEM106A TRPV1 CD2 VAMP2 VAMP8 MYD88 RHOH TLR2 IL18 IFI35 LBP STXBP3 ITGAM NR4A3 THBS1 TLR6 SPHK1 ADAM10 PRKCD C1QA CPLX2 SLC11A1 BATF PTPN6 PRKCE PJA2
Column: 13100_2025_365_MOESM7_ESM.xlsx-2q12_1_GBM-GO_0002274_gene

Paper: PMC12265125
